Paper: PMC6537419
Gene lists read by software from the paper's tables and supplementary files (Rummagene). Names were converted to human gene symbols, whatever the organism studied; row order is not kept.

Column: 12929_2019_Article_522.nxml--Gene_symbol
Caption: and death of cancer cells. All USPs and their substrates are shown in Table **1**  Human ubiquitin specific proteases (USPs) and their reported functions in the cancer progressionUSP1USP2USP3USP4USP5USP6USP7USP8USP9XUSP9YUSP10USP11USP12USP13USP14USP15USP16USP17USP18USP19USP20USP21USP22USP24USP25USP26USP27XUSP28USP29USP30USP31USP32USP33USP34USP35USP36USP37USP38USP39USP40USP41USP42USP43USP44USP45USP46USP47USP48USP49USP50USP51PAN2USP53USP54USPL1DUB3CYLD
Genes (55): CYLD, PAN2, USP1, USP10, USP11, USP12, USP13, USP14, USP15, USP16, USP17L2, USP18, USP19, USP2, USP20, USP21, USP22, USP24, USP25, USP26, USP27X, USP28, USP29, USP3, USP30, USP31, USP32, USP33, USP34, USP35, USP36, USP37, USP38, USP39, USP4, USP40, USP42, USP43, USP44, USP45, USP46, USP47, USP48, USP49, USP5, USP50, USP51, USP53, USP54, USP6, USP7, USP8, USP9X, USP9Y, USPL1
